Gene lists read by software from the paper's tables and supplementary files (Rummagene). Names were converted to human gene symbols, whatever the organism studied; row order is not kept.

Genes (809): AAK1, ABCB5, ABCF2, ABHD2, ABL2, ACER3, ACOX1, ACTG1, ACTR2, ACVR2B, ADAM23, ADAM7, ADAMTSL3, ADCY1, ADCYAP1, ADGRL3, AFF4, AGFG1, AGO1, AGO4, AHCYL2, AK2, AKIRIN2, AKT2, ALDH8A1, AMER2, AMMECR1, AMOT, AMPH, AMTN, ANGPTL8, ANK1, ANK3, ANKFY1, ANKIB1, ANKMY2, ANKRD44, ANO3, AP1S2, APBA1, APLN, APPL1, AQP11, AREL1, ARF6, ARHGAP17, ARHGAP18, ARHGAP19, ARHGAP32, ARHGAP5, ARID4A, ARIH1, ARIH2, ARL11, ARL4C, ARL8A, ARMC1, ARMC8, ARPIN, ASH1L, ASIC1, ASPH, ATF7, ATG14, ATL2, ATP11A, ATP13A3, ATP1B2, ATXN1, ATXN1L, ATXN7L1, AVL9, AXIN2, B3GALT4, BACH2, BAZ2A, BAZ2B, BCAP29, BCAT2, BCL11A, BCL2L13, BCLAF3, BDNF, BHLHE40, BLMH, BMX, BOLA3, BRWD1, BST1, BTG2, BTLA, BTN1A1, BTRC, C12orf76, C15orf40, C2CD5, C2orf42, C5orf24, C5orf47, CAB39, CACNA1C, CACNA1E, CACNA2D1, CALU, CAMK2G, CAMK4, CAMKK1, CAPZA2, CARM1, CARNMT1, CASP3, CC2D1B, CCDC198, CCDC50, CCDC6, CCDC85C, CCNJ, CCNT1, CCNYL1, CD80, CDC14A, CDC23, CDC25A, CDC37L1, CDC42EP3, CDK14, CDK17, CDK6, CDK8, CDKN1C, CEACAM7, CELSR2, CEP350, CEP85L, CHD1, CHD2, CHD6, CHIC1, CHRM1, CHST11, CISD1, CLIC6, CLIP1, CLOCK, CNIH3, CNNM2, CNTN5, CNTNAP1, COBLL1, COL4A4, CORO2B, COX15, CPEB3, CPNE3, CRELD1, CRYBG1, CRYBG2, CSNK1G2, CSNK1G3, CTNND1, CUL4A, CYP3A7, DBNDD2, DCAF12L2, DCBLD2, DCLK1, DCN, DCP1A, DCTN5, DCUN1D3, DDHD2, DENND1B, DEPDC4, DESI1, DGKK, DHX33, DICER1, DKK1, DLEU7, DLG5, DLL1, DLX6, DMBT1, DNAJA1, DNAJB4, DNAJC3, DPH6, DPP10, DPP8, DRD1, DSC3, DTNA, DUS1L, DUSP28, DYNC1LI2, DYNLT3, DYRK2, EBF1, EDA, EDEM3, EDIL3, EIF4B, EIF5, ELK4, ELP1, EN2, ENPP2, ENTPD1, ENTPD4, ENTPD7, ENTREP3, EPHA3, EPHA7, EPHB2, ERLIN1, ESPN, ESR1, ESS2, ETF1, ETNK1, ETV6, EVA1A, EXOC3L2, FAF2, FAM110C, FAM117B, FAM131B, FAM133B, FAM171A1, FAM20A, FAM217B, FAM219A, FAM81A, FAT3, FAT4, FBXL18, FBXL20, FBXW7, FCHSD1, FERMT2, FEZF1, FGF2, FGF7, FGFRL1, FHIP2A, FLOT2, FMN1, FOXJ2, FOXP1, FRMD4A, FRYL, FUCA2, FURIN, FZD6, G3BP2, GABRB1, GABRG2, GALNT13, GALNT7, GATAD2A, GATAD2B, GATC, GCC1, GCC2, GDPD1, GFOD1, GFRA4, GGA3, GIT2, GLIS3, GLRA2, GMFB, GNPNAT1, GNS, GOSR2, GPAT4, GPATCH8, GPC6, GPCPD1, GPR12, GPR6, GRAMD2A, GREM1, GREM2, GRID2, GRIK3, GRIN2A, GSKIP, GSTCD, GTPBP10, HACD2, HAPSTR1, HAUS5, HCLS1, HDGFL3, HELZ, HERC2, HERC4, HIC2, HMGA1, HMGA2, HOXC10, HOXD10, HS6ST3, HSD17B12, HSD17B13, HSDL1, HSPH1, HTATIP2, HTR4, HTT, HYKK, IARS1, IFIT1B, IFNAR1, IGSF23, IGSF3, IHH, IL10RB, IL16, INO80D, IRF2BP2, ITGA2, ITPR1, IZUMO2, JAK1, JAKMIP2, JPH2, KANK4, KANSL1L, KAT7, KATNBL1, KCND1, KCNIP1, KCNMB4, KCNN4, KDM7A, KIAA0930, KIF18B, KIF1B, KIF21A, KIF23, KIF2B, KIF3B, KIF5A, KIF5C, KLF13, KLF4, KLF7, KPNA1, KPNA3, KRTAP10-4, LAPTM4A, LARP4B, LATS2, LCN15, LCOR, LGR5, LIN28A, LONRF1, LRP1B, LRP2, LRRC15, LRRC61, LRRN3, MAMLD1, MAP2K5, MAP3K21, MAP3K7, MAPK8, MBNL1, MBNL2, MBNL3, MBOAT1, MC2R, MCFD2, MCM7, MDM4, MED26, MEF2D, MFN2, MICAL2, MIF4GD, MIGA1, MINDY2, MLH3, MLIP, MLLT10, MMS19, MRPL19, MSI2, MTCL2, MTFR1L, MTMR3, MTMR4, MTSS1, MYBL1, MYCN, MYH9, MYO10, N4BP1, NAA15, NAA16, NAA20, NAA30, NAA60, NACC2, NAV2, NDEL1, NECTIN1, NEDD9, NEIL1, NEXMIF, NF1, NFAT5, NFIA, NFIB, NHLH1, NKTR, NOS1, NOVA1, NPAS2, NPAS3, NR1D2, NR2C2, NR4A3, NRBP1, NRIP1, NRN1, NRP2, NSG1, NSL1, NT5M, NTRK2, NUDCD2, NUFIP2, NUP50, OAS3, ODF2, OGT, OLFM1, ORAI2, OSBPL6, OSCP1, OSTM1, OTUD4, OTUD7B, PABPC1L, PACSIN1, PAFAH1B2, PAG1, PAK3, PALM2AKAP2, PANK2, PAQR9, PATE2, PATJ, PAWR, PCDH17, PCGF2, PDCD10, PDCD11, PDE3B, PDE4D, PDE8B, PDIK1L, PDK3, PDK4, PDLIM1, PDPR, PDS5A, PDS5B, PDZD8, PGRMC2, PHACTR2, PHF20, PHF5A, PHKA1, PHYHIPL, PIGB, PIK3AP1, PIK3R1, PITPNA, PLAGL1, PLCB1, PLD1, PLD2, PLEKHA1, PLEKHF2, PLEKHS1, PLGLB1, PLGLB2, PNPLA2, POLA2, POLD3, POLDIP2, PPIL4, PPIP5K2, PPM1E, PPME1, PPP2R3C, PPP2R5A, PPP2R5C, PPP3R1, PPP4R3B, PPP6C, PPP6R2, PRDM11, PRKAB2, PRKAG3, PRKCE, PRKD3, PRKG1, PRP4K, PRPS2, PRR14L, PRRT2, PSEN1, PSMD3, PSME3IP1, PSMF1, PTCHD3, PTH, PTPN4, PTPRM, PURB, QKI, RAB10, RAB11FIP2, RAB1B, RAB30, RAB3GAP1, RAB40AL, RAB40B, RAB9B, RAI14, RALBP1, RAMAC, RAN, RAP2C, RAPGEF1, RASSF5, RASSF8, RBAK, RBM24, RC3H1, RCAN1, RDH11, REST, RET, RFC5, RFX3, RGPD4, RGPD5, RGPD6, RGPD8, RIBC1, RIMS3, RNASEL, RNF125, RNF157, RNF32, RNF38, RNGTT, RNMT, ROCK2, ROR1, RORA, RPL34, RPS6KA6, RPS6KB1, RPUSD1, RRAGC, RSBN1, RSPO3, RUNX1T1, RYBP, S1PR3, SACS, SALL1, SALL4, SATB2, SAV1, SBNO1, SCAF11, SCAF8, SCAMP5, SCN1A, SCN2A, SCN3A, SCN8A, SDCBP, SDHAF4, SEC22C, SEC24B, SEMA5A, SEMA6A, SEMA6D, SERPINB5, SETD5, SGMS2, SH2D4B, SH3BP4, SH3BP5, SH3TC2, SIK2, SINHCAF, SIPA1L2, SIX4, SKIC8, SLAIN2, SLC15A4, SLC1A4, SLC20A2, SLC23A1, SLC25A37, SLC26A7, SLC2A14, SLC2A3, SLC35A3, SLC35D1, SLC35G1, SLC44A1, SLC45A4, SLC71A2, SLC9A7, SLC9A8, SLITRK1, SMARCE1, SMC5, SMIM10L1, SMPD1, SMS, SNCG, SNRK, SNTB2, SNX12, SNX18, SNX3, SOWAHC, SOX6, SPATA13, SPATS2L, SPDL1, SPDYE3, SPG21, SPRED1, SPRY2, SPRY3, SREK1, SRGAP1, SRSF3, SSBP2, SSU72, ST3GAL2, ST6GAL1, ST8SIA3, STAG1, STAMBPL1, STAT6, STOM, STRIP1, STRN, STXBP5, SUN2, SUSD6, SUZ12, SV2C, SVEP1, SYDE2, SYNDIG1, SYNJ1, SYT10, TAF5, TAGLN3, TAL1, TAOK3, TARBP2, TARP, TBC1D12, TBC1D19, TBCEL, TBKBP1, TBPL1, TCAF2, TDG, TECPR2, TGFBR3, TGIF2, TGM3, THBS2, THOC2, THSD7A, THUMPD1, THY1, TIMCC, TIPE1, TJP1, TK2, TLE4, TLK1, TM7SF3, TMEM132B, TMEM135, TMEM170A, TMEM200B, TMEM221, TMEM248, TMEM25, TMEM260, TMEM33, TMEM35A, TMEM47, TMEM71, TMEM87B, TNFSF10, TNPO1, TNRC6B, TNS3, TPD52, TRABD2B, TRAF3, TRAPPC1, TRAPPC11, TRIAP1, TRIM10, TRIM59, TRIM71, TSC1, TSHZ2, TSLIG3A, TSPAN5, TSPYL5, TTC17, TTLL11, TTLL7, TWF1, UBE2A, UBE2J1, UBE2Q1, UBE2R2, UBE4A, UBL3, UBQLNL, UBR3, UBR4, UGGT1, UHMK1, UMOD, UNC119B, UNC5A, UNC80, UPF2, USF3, USP24, USP42, USP49, VAMP1, VAMP8, VAV3, VCAN, VCF1, VCL, VEGFA, VPS4A, VSX1, WASHC4, WDR20, WNK1, WNK3, WNT16, WNT3A, WNT7A, WWP1, XPO1, YAF2, YRDC, YTHDC1, YWHAH, ZBED2, ZBTB10, ZBTB39, ZC3H12C, ZC3H7B, ZCCHC2, ZDHHC21, ZDHHC9, ZFPM2, ZFYVE16, ZHX1, ZIC5, ZMYM2, ZNF217, ZNF223, ZNF41, ZNF449, ZNF461, ZNF506, ZNF592, ZNF662, ZNF711, ZNF736, ZNF85, ZNF880, ZNF90, ZNRF2, ZNRF3, ZSCAN22, ZSCAN31
Column: mmc6.xlsx-Table_1_Databases_consistently-miRBD

Genes (822): ABCF1, ABHD2, ABI2, ABL2, ACACB, ACER3, ACOX1, ACTG1, ACVR2B, ADAMTSL3, ADAP1, ADCYAP1, ADD1, ADGRA2, ADGRB3, ADNP, AFF4, AGFG1, AGO1, AGO3, AGO4, AGPAT3, AIFM1, AJUBA, AK2, AKAP12, AKAP13, AKIRIN2, ALAD, ALG9, AMMECR1, AMOT, ANK1, ANK3, ANKFY1, ANKIB1, ANKRD42, ANKRD52, ANO3, AP3M1, APBA1, APPL1, AQP11, ARHGAP17, ARHGAP19, ARHGAP5, ARID2, ARID4A, ARIH1, ARIH2, ARL8A, ARMC1, ARMC8, ARNT, ARPC5L, ASH1L, ASIC1, ASPNAT, ATAD2B, ATL2, ATP13A3, ATP1B2, ATXN1, ATXN1L, ATXN7, ATXN7L1, AVL9, AXIN2, BACH2, BAK1, BAZ2A, BAZ2B, BCAT2, BCKDK, BCL2L13, BCL2L2, BCL9L, BCLAF3, BDNF, BLMH, BOLA3, BTG2, BTLA, BTRC, C1orf226, C2CD5, C6orf62, CAB39, CACNA1C, CACNA2D1, CALU, CAMK2G, CAMK2N1, CAMKK1, CAMKV, CAPZA2, CARM1, CASK, CBARP, CC2D1B, CCDC171, CCDC178, CCDC50, CCDC6, CCNE1, CCNG2, CCNJ, CCNYL1, CD164L2, CD69, CDC20B, CDC27, CDC37L1, CDC42SE1, CDC6, CDK12, CDK14, CDK5R1, CDK6, CDK8, CDV3, CEACAM1, CECR2, CELF2, CELSR2, CENPP, CEP72, CEP85L, CGGBP1, CHD1, CHD2, CHD6, CHIC1, CHRM1, CHST11, CINP, CLCN5, CLIP1, CLOCK, CLSPN, CNDP1, CNNM2, CNOT6L, CNTNAP1, COBLL1, COPS2, COPZ1, CORO2B, CPEB3, CPSF2, CREBRF, CRELD1, CSNK1A1, CSNK1G2, CSNK1G3, CTNND1, CUL4A, CXXC1, CYRIA, DCAF10, DCAF5, DCBLD2, DCP1A, DCTN3, DCUN1D3, DCUN1D4, DCUN1D5, DENND5A, DEPTOR, DESI1, DGCR2, DGKH, DIAPH2, DICER1, DISC1, DKK1, DLG4, DLG5, DLL1, DNAJB4, DNAJC3, DPP8, DPYSL3, DSC1, DSC3, DUS1L, DYNC1I1, DYNC1LI2, DYNLL2, DYRK2, EBF1, EDA, EDIL3, EFNB2, EIF1AX, EIF4B, EIF4EBP2, EIF5, ELAVL3, ELK4, ELOVL6, ELP1, EML5, EN2, ENPP2, ENTPD4, ENTPD7, ENTREP3, EPC2, ERLIN1, ESF1, ESR1, ESRRA, ETF1, ETNK1, ETV3, EVA1A, EXOC5, FAF2, FAM110C, FAM117B, FAM13B, FAM168B, FAM81A, FAT4, FBXL18, FBXL20, FBXO10, FBXO24, FBXW7, FDXR, FERMT2, FEZF1, FGF10, FGF18, FGF2, FGF7, FLOT2, FNBP1L, FOXG1, FOXJ2, FOXJ3, FOXP1, FRK, FRYL, FSTL4, FUBP1, FUCA2, FURIN, FZD4, G3BP2, GABRB1, GABRG2, GABRQ, GADD45G, GALNT13, GALNT7, GALNTL6, GAN, GATAD2A, GATAD2B, GGA3, GIT2, GK, GLRA2, GLUD1, GNAI3, GNAO1, GNPNAT1, GNS, GOPC, GPATCH8, GPC6, GPCPD1, GPR12, GPR6, GPRIN3, GRAMD2A, GREM2, GRIN2A, GSKIP, GSTCD, GTPBP2, HACD2, HACD3, HAPSTR1, HAUS5, HCFC2, HELLS, HELZ, HERC2, HIC2, HIPK2, HLF, HMGA1, HMGA2, HMGB1, HMGN2, HNRNPA2B1, HOXB2, HOXD10, HPSE2, HSD3B7, HSPA12A, HTT, HYCC2, IARS1, ICE1, IFFO1, IGSF3, IHH, IMPA1, IMPG1, IRF2BP2, ITPRIP, ITSN1, JADE2, JAKMIP2, JOSD1, JPH3, KANK4, KAT7, KATNBL1, KAZN, KCMF1, KCNA2, KCNC4, KCND1, KCNH1, KCNK12, KCNK7, KCNN3, KDM7A, KHDC4, KIAA0232, KIAA1958, KIF1B, KIF21A, KIF23, KIF3B, KIF5A, KIF5C, KIFC2, KLF4, KLF7, KLHL18, KMT2D, KPNA1, KPNA3, KPNA4, KPNB1, KYAT3, LANCL3, LARP4B, LATS2, LCOR, LDLRAD2, LETMD1, LHPP, LHX4, LIN28A, LIN7A, LONRF1, LONRF3, LRIG2, LRP1, LRP1B, LRP2, LRRC14, LRRC15, LRRC36, LRRC40, LRRC4C, LRRC55, LRRC8D, LUZP1, MAF1, MAK16, MAML1, MAP2K6, MAP3K21, MAP3K3, MAP4, MAPK1IP1L, MAPK8, MAPKBP1, MBNL1, MBNL2, MBNL3, MCFD2, MED26, MEF2D, MFAP3, MFN1, MFN2, MGA, MIB1, MIF4GD, MIGA1, MMP24, MMS19, MRPS23, MSH6, MSI2, MTF1, MTFR1L, MTHFD1L, MTMR3, MTMR4, MXD4, MYB, MYBL1, MYCN, MYH9, MYNN, N4BP1, NAA15, NAA20, NAV1, NAV2, NCOA2, NDEL1, NECTIN1, NEDD9, NEK10, NF1, NFAM1, NFAT5, NFATC2, NFIA, NFIB, NHSL2, NLRP1, NMT2, NOL4L, NOS1, NOTCH2, NOVA1, NOVA2, NPAS2, NPAS3, NR1D2, NR2C2, NR4A3, NREP, NRIP1, NSG1, NUAK1, NUDCD2, NUP37, NUP50, OAF, OGT, OIP5, ORC6, OSBPL6, OTUD4, OXLD1, PABPC1L, PACSIN1, PAFAH1B2, PAG1, PAIP2B, PAK3, PALM2AKAP2, PAPPA2, PATJ, PAWR, PCDH17, PCGF2, PCGF5, PDCD10, PDE3A, PDE3B, PDE4D, PDE8B, PDHB, PDIK1L, PDK3, PDK4, PDS5A, PDZD8, PEG10, PELI2, PER2, PGRMC2, PHF19, PHF20, PHF5A, PHYHIPL, PI4KB, PIANP, PIEZO1, PIK3R1, PITPNA, PKIA, PLA2G2F, PLAG1, PLCB1, PLEKHA1, PLEKHA7, PLEKHF2, PNISR, PNN, POGLUT1, POLDIP2, POMGNT1, POU3F2, POU3F3, PPIG, PPIL4, PPIP5K2, PPM1E, PPP2R3C, PPP2R5C, PPP3R1, PPP4R3B, PPP6C, PPP6R2, PRKAB2, PRKCE, PRKG1, PRMT8, PRP4K, PRPF38B, PRR14L, PRRT2, PSMF1, PTEN, PTH, PTPN4, PURA, PURB, PWWP2B, RAB10, RAB11FIP2, RAB11FIP4, RAB15, RAB1B, RAB30, RAB40A, RAB40AL, RAI14, RAN, RAP2B, RAP2C, RASAL2, RASSF4, RASSF5, RASSF8, RBAK, RBBP6, RBM24, RC3H1, RCAN1, RDH10, REST, RFWD3, RGS17, RGS4, RIMS3, RNF125, RNF152, RNF157, RNF24, RNF38, ROR1, RORA, RORB, RPGRIP1L, RPRD2, RPS6KA3, RPS6KA5, RPUSD1, RRAGC, RSPO3, RTKN2, RUNX1T1, RYBP, SALL1, SALL4, SATB2, SBDS, SBNO1, SCAF8, SCAI, SCAMP5, SCML4, SCN1A, SCN2A, SCN8A, SDC2, SDCBP, SDHAF4, SEC22C, SEL1L3, SEMA6A, SENP5, SERPINH1, SETD1B, SETD5, SF1, SGMS2, SGSM2, SH2D2A, SH3BP4, SH3BP5, SH3BP5L, SH3GL2, SH3PXD2A, SHC3, SHROOM3, SIK2, SIM1, SINHCAF, SIPA1L2, SIX4, SKOR1, SLAIN2, SLC20A2, SLC25A37, SLC2A13, SLC2A14, SLC2A3, SLC30A10, SLC35A3, SLC35G1, SLC44A1, SLC45A4, SLC5A3, SLC66A2, SLC71A2, SLC8A1, SLC8A2, SLITRK1, SLITRK3, SMARCE1, SMCHD1, SMS, SMTNL2, SNCG, SNRK, SNURF, SNX11, SNX12, SNX18, SNX24, SNX3, SNX30, SOCS7, SOWAHC, SOX6, SP3, SPATS2L, SPIN1, SPRY1, SPRY2, SPRY3, SPSB4, SPTBN4, SREK1, SRGAP1, SRGAP2, SRM, SRSF10, ST13, ST3GAL2, ST8SIA3, ST8SIA4, STAG1, STAMBPL1, STRBP, STRIP1, STRN, STX3, STYX, SUFU, SUN2, SUSD6, SUZ12, SV2C, SVEP1, SYDE2, SYNDIG1, SYNGR1, SYNRG, SYT2, SYT6, TACC1, TAOK1, TAOK3, TARDBP, TBC1D19, TBC1D4, TBKBP1, TBL1XR1, TBPL1, TDG, TERT, TFCP2L1, TFRC, TGFBR2, TGFBR3, TGIF2, TGM3, THOC2, THRA, THRB, THSD7A, THY1, TIGD5, TIMP4, TJP1, TLCD3B, TLE4, TLK1, TM7SF3, TMC7, TMEM121B, TMEM150A, TMEM184B, TMEM184C, TMEM239, TMEM250, TMEM259, TMEM260, TMEM47, TNFAIP3, TNIK, TNPO1, TNRC6B, TOB2, TPD52, TRABD2B, TRAF3, TRIAP1, TRIM26, TRIM71, TRMT112, TSHZ1, TSHZ2, TSLIG3A, TSPAN31, TSPAN5, TSPAN9, TTBK2, TTC9, TTLL7, TULP4, TWF1, UBE2E3, UBE2J1, UBE2L3, UBE2Q1, UBE2R2, UBE2W, UBE4A, UBL3, UBR3, UBR4, UBXN7, UGGT1, UHMK1, UMOD, UNC80, UPF2, USF3, USP14, USP42, USP47, USP6NL, VAMP1, VAMP4, VAMP8, VAV3, VCAN, VCF1, VCL, VCP, VIRMA, VOPP1, VPS4A, VSNL1, VWC2L, WASF3, WASHC4, WDFY2, WDFY4, WNK1, WNT16, WNT3A, WNT4, WWP1, XPO4, XPO7, YAF2, YTHDC1, YWHAH, ZBTB10, ZBTB16, ZBTB20, ZBTB34, ZBTB37, ZBTB39, ZBTB8A, ZC3H12B, ZC3H12C, ZC3H7B, ZCCHC2, ZDHHC3, ZFPM2, ZHX1, ZHX3, ZKSCAN1, ZMYM2, ZNF449, ZNF652, ZNF654, ZNF711, ZNF827, ZNRF2, ZNRF3
Column: mmc6.xlsx-Table_1_Databases_consistently-TargetScan

Paper: PMC13144583
